Gene lists read by software from the paper's tables and supplementary files (Rummagene). Names were converted to human gene symbols, whatever the organism studied; row order is not kept.

Genes (1857): A4GNT AADAT AAK1 ABAT ABCC8 ABHD17B ABL2 ABTB1 ACADL ACBD4 ACCS ACE2 ACKR1 ACOT2 ACOT7 ACP5 ACSM4 ACTL8 ACTR10 ACVRL1 ADAD2 ADAM19 ADAMTS13 ADCY5 ADGRF3 ADO ADORA2A ADPRH ADPRS ADRA1D AFF1 AFG3L2 AGFG2 AGT AHCY AICDA AIMP1 AK2 AK8 AKAP1 AKAP12 AKAP8 AKAP8L AKIP1 AKT1 ALG3 AMFR AMPD3 ANAPC15 ANK3 ANKDD1A ANKFN1 ANKMY2 ANKRD13C ANKRD23 ANKRD30B ANKRD34A ANKRD42 ANKRD6 ANO2 ANO6 ANXA11 ANXA4 ANXA8 AP1M2 AP1S3 AP2A2 AP4B1 APBB1 APLF APOBEC3D APOL3 APOL4 APOLD1 AREG ARF3 ARFIP2 ARG1 ARHGAP17 ARHGAP19 ARHGAP36 ARHGAP42 ARHGAP6 ARHGDIG ARHGEF19 ARHGEF25 ARHGEF33 ARL14EPL ARMC9 ARMCX5-GPRASP2 ARPC4 ARSD ART5 ARV1 AS3MT ASB10 ASCL4 ASMT ASMTL ASPA ASPH ASPRV1 ASTN2 ATAT1 ATF1 ATF7IP2 ATL2 ATN1 ATOX1 ATP2C2 ATP4A ATP6AP1 ATP6V0D1 ATP6V0E1 ATP6V1G2 ATXN7L1 AXIN1 B3GALNT1 B3GLCT B4GALT7 BAG2 BAMBI BANP BARX1 BBIP1 BBS1 BBS7 BCAP31 BCAR1 BCAR3 BCDIN3D BCKDHA BCL2 BCL2L14 BEND4 BET1 BFSP1 BHMT2 BID BIN1 BIRC6 BMF BMS1 BNIP3 BORCS7 BPY2 BRCA1 BRD2 BRD7 BRD9 BRF1 BRSK2 BSG BSPH1 BTBD9 BTG3 BTG4 C10orf95 C11orf52 C12orf75 C18orf54 C19orf33 C19orf67 C1QTNF1 C1orf141 C1orf185 C21orf58 C2CD2 C2CD4D C2orf68 C3 C3orf70 C4BPB C4orf33 C5orf24 C6 C7orf33 C9orf153 C9orf43 CA13 CACNA1B CACNB3 CADM3 CADM4 CALCRL CALD1 CALHM1 CALHM5 CALML6 CAMK1 CAMKK1 CAMP CAMTA1 CAPN3 CARMIL2 CASR CAST CATSPER2 CATSPERQ CAV3 CAVIN4 CBARP CBLL2 CBR1 CBX1 CBX5 CCDC137 CCDC141 CCDC152 CCDC180 CCDC191 CCDC24 CCDC27 CCDC38 CCDC40 CCDC61 CCDC68 CCDC77 CCND3 CCNG2 CCNJ CCNP CCNQ CCNY CCT3 CCT7 CCT8 CCT8L2 CD177 CD200 CD274 CD28 CD2AP CD37 CD5 CD59 CD63 CDC123 CDC25C CDC42BPB CDC42EP2 CDC45 CDH26 CDK1 CDK14 CDK16 CDK5RAP2 CDK6 CDK8 CDKL1 CDKL5 CDKN1A CDKN3 CDY1 CEBPG CELA3A CELF4 CELSR3 CEMP1 CENPL CENPN CENPO CENPU CEP19 CEP63 CEP68 CEP72 CEP97 CERCAM CERS5 CERT1 CETN2 CETP CFAP144 CFAP210 CFAP43 CFAP65 CFAP91 CFLAR CGB8 CHADL CHAT CHKA CHMP2B CHODL CHRNA7 CHST13 CIB3 CIBAR2 CIMIP4 CIP2A CITED1 CKAP5 CLCF1 CLDN14 CLEC4C CLGN CLIC1 CLIC5 CLK3 CLK4 CLN3 CLRN2 CLTRN CMSS1 CMTM1 CNEP1R1 CNIH1 CNOT6L CNPPD1 CNTNAP2 CNTROB COL11A1 COL26A1 COL4A3 COLEC11 COPB1 COPS3 COQ8B CORIN CORO1B COX5A CPA6 CPEB1 CPLX2 CPNE3 CPS1 CPT1A CPT1B CPVL CPZ CR1 CRABP2 CRB2 CREB3 CREB3L2 CRISPLD1 CRLS1 CRMP1 CRNKL1 CRY1 CSAD CSDC2 CSF1R CSMD2 CSNK1G1 CSPG5 CST6 CST7 CST9L CSTL1 CT47A1 CT55 CTCFL CTH CTLA4 CTNNA2 CUL2 CUL4A CUL7 CUL9 CUX1 CUZD1 CWC27 CXCL1 CXCR4 CXCR5 CXXC5 CYB5R3 CYB5R5 CYP1A2 CYP27A1 CYP27C1 CYP2B6 CYP2C19 CYP4A11 CYP4F2 CYS1 DAPK1 DAPK2 DARS1 DAZ2 DBNDD1 DBNDD2 DCAF16 DCAF5 DCAF8L2 DCLK3 DCTN4 DCUN1D2 DDN DDR1 DDX19B DEF8 DEPDC1B DFFB DGKH DGLUCY DHRS1 DHX57 DICER1 DIS3L2 DISP2 DIXDC1 DKKL1 DLG1 DLGAP4 DLK1 DMD DMRTC2 DMTF1 DNAJA4 DNAJB14 DNAJC19 DNASE1 DNASE2B DPAGT1 DPEP3 DPP6 DPPA2 DRAM2 DRC2 DRC7 DRD4 DSCC1 DST DUOX2 DUOXA1 DUSP23 DUSP3 DYDC2 DYNLL2 E4F1 EAF1 EARS2 ECE2 ECT2L EDA2R EDARADD EEIG1 EFCAB11 EFNB1 EFNB3 EGLN2 EHBP1L1 EIF2S3 EIF3G EIF4A1 EIF4E1B EIF4ENIF1 EIF4G1 EIF4G2 ELANE ELMO1 ELOVL7 ELP2 EMC2 EMC9 ENAH ENO3 ENTPD1 ENTPD8 ENY2 EPB41 EPCAM EPHA10 EPHA6 EPHA7 EPHX2 ERBIN ERMN ERMP1 ESM1 ESR2 ESRRG ETFB ETV1 ETV7 EXOC3L1 EXOC6 EXOC6B EXOSC7 EXOSC9 EXTL1 EYA1 F13A1 F2R F8A1 FAAH2 FAAP20 FADS2 FAIM FAM107A FAM107B FAM110A FAM114A1 FAM161B FAM162B FAM193B FAM219A FAM228A FAM229A FAM43A FAM47E FAN1 FAT2 FBLN5 FBN2 FBN3 FBXL13 FBXO21 FBXO30 FBXO45 FBXO9 FBXW12 FBXW4 FBXW8 FCER2 FCF1 FCSK FDPS FECH FER1L5 FES FGD3 FGD4 FGF11 FGF7 FGF8 FGFR2 FHL2 FHOD3 FIMP1 FKBP11 FLT3LG FMN1 FMOD FNDC3A FOLH1 FOLR3 FOXA2 FOXD4L1 FOXD4L3 FOXJ3 FOXO4 FRG2C FRMD5 FRMD7 FRMPD1 FRMPD2 FSD2 FST FSTL5 FTH1 FUNDC1 FUT2 FUT7 FXYD2 FXYD7 FYN GABARAPL2 GABBR2 GABPB2 GABRA4 GABRB3 GABRD GABRQ GADD45G GADD45GIP1 GAGE1 GAGE2A GALK2 GALNTL6 GALP GANC GAR1 GARIN1A GASK1B GATA2 GATA4 GATB GBA1 GC GCG GCN1 GCNT7 GDA GDAP1 GDF10 GDF15 GEN1 GFOD1 GGA3 GGACT GGT1 GGTLC2 GHR GHRHR GID4 GLB1L GLIPR2 GLRX2 GLT1D1 GLYAT GM2A GMCL1 GMPPB GNG5 GOLGA3 GOLGA8B GOLPH3 GPATCH2L GPBP1L1 GPM6A GPN3 GPR153 GPR161 GPR62 GPR78 GPRASP3 GRB2 GREB1 GRID2 GRM5 GRN GRWD1 GSTP1 GSTT2B GTF2A1 GTF2E2 GTF2H4 GUCD1 GUCY1A1 GUK1 GYG1 GYPA GYPE H1-10 H3C10 H3C6 H4C6 HACD1 HACL2 HAND2 HAS3 HASPIN HAUS1 HBA1 HCK HCLS1 HCRT HDAC1 HDAC4 HDAC5 HDGFL2 HEATR3 HEMGN HEMK2 HEXA HEYL HHAT HHEX HIBCH HID1 HIF1A HINFP HIPK3 HLA-DOA HMCES HMGA1 HMGN1 HMGN2 HNRNPA1 HOGA1 HOMER2 HOMER3 HOMEZ HOXA5 HP1BP3 HPSE HRAS HRC HS1BP3 HSD11B1L HSFY1 HSPA4L HSPD1 HSPE1 HTATSF1 HTR1F HYOU1 ICA1L ICE1 ICE2 ICOSLG IFI16 IFI44L IFITM1 IFT172 IFT74 IGF1 IGF2BP2 IGFBP3 IGFBPL1 IGSF10 IGSF11 IKZF1 IL1RAPL2 IL21R IL23A IL24 IL2RA IL32 IL38 ILDR2 IMMP1L IMPACT IMPDH1 INHBE INMT INPP5K INTS6 IPO4 IQCJ-SCHIP1 IREB2 IRF8 IRX4 ISM2 ISYNA1 ITGAL ITIH2 ITM2B ITPRID2 ITPRIPL1 JADE3 JARID2 JCAD KALRN KANK1 KAT2A KCMF1 KCNA2 KCNA3 KCNA5 KCNB1 KCNC2 KCNIP2 KCNJ11 KCNJ14 KCNK7 KCNMB3 KCNN2 KCNT1 KCNT2 KCP KCTD1 KCTD14 KCTD6 KHNYN KIF18B KIF1B KIF5B KIFC3 KIR2DL4 KIR2DS4 KLC2 KLC4 KLHL10 KLHL2 KLHL5 KLHL6 KLK11 KLK13 KLK3 KLKB1 KLRC3 KLRF1 KMT2D KNL1 KNTC1 KRT75 KRTAP10-11 KRTAP19-1 KRTAP21-3 KRTAP24-1 KRTAP3-1 KRTAP4-12 KRTAP5-11 KYAT3 L1CAM L3HYPDH LAMC3 LAMTOR1 LAMTOR5 LANCL1 LARS2 LAS1L LAT LATS1 LATS2 LCE1C LCE2C LCE3C LCN10 LCOR LDB1 LDB3 LDOC1 LENG1 LGALS16 LGALS9 LIMA1 LIN54 LIN7A LIN9 LINGO3 LMNA LMNTD1 LMX1A LNP1 LNX2 LOXHD1 LOXL3 LPAR2 LPO LRATD1 LRCH2 LRCOL1 LRIG2 LRRC23 LRRC36 LRRC56 LRRC66 LRRC8A LRRD1 LRRN1 LRRN4CL LSM14B LSMEM2 LSP1 LTA LTA4H LTBP2 LTBR LUC7L2 LURAP1 LY6E LY96 LYPD1 LYPD6 LYRM1 LYSMD3 LYZ LZTS1 MAD2L2 MADD MAGEB10 MAGEB4 MAMLD1 MANEAL MAOA MAP1B MAP3K9 MAP4K5 MAP6 MAPK8 MAPK9 MAPKAPK3 MAPRE2 MARVELD3 MAT1A MATK MBIP MBNL1 MCCC1 MCTS1 MDFIC MDH2 MDK MEAK7 MECOM MEDAG MEST METAP1 METTL1 METTL2A MFAP1 MFAP5 MGAT3 MGAT5 MGLL MGST3 MIA2 MICAL3 MIEN1 MIF4GD MKRN3 MLF2 MMD2 MMP13 MMP26 MNS1 MPLKIP MPP2 MPZL1 MRAS MRGBP MRM1 MRM3 MRPL17 MRPL41 MRPL9 MRPS2 MRRF MRS2 MS4A13 MS4A6A MSC MT1B MT1E MTA1 MTCH2 MTCL2 MTERF2 MTF2 MTHFD2 MTMR6 MUC5B MUCL1 MVB12A MXD1 MXD3 MXRA5 MYADM MYBL2 MYBPC1 MYCL MYH10 MYH2 MYL12B MYL5 MYL6 MYL9 MYLK MYO19 MYO5B MYORG MZT2A NAA10 NAAA NADK NANOG NANOS1 NANS NBEAL2 NBPF14 NBPF6 NCAPD2 NCBP1 NCF2 NCKAP1L NCLN NCOA1 NCOA7 NCOR2 NCR2 NDC1 NDRG2 NDST1 NDUFA1 NDUFA13 NDUFB11 NDUFB2 NDUFS2 NEBL NECAB2 NECAP2 NEFH NEU2 NEU4 NFATC4 NFE2 NFE2L2 NFIA NFKB2 NFKBIB NFKBIE NHLH2 NICOL1 NID2 NIN NIPA1 NKAIN2 NKAP NKAPD1 NKAPL NLGN4X NLRC4 NLRP11 NLRP14 NME9 NMRK1 NMT1 NMU NNT NOC3L NOD1 NOL3 NOL7 NOP9 NOS1 NOX5 NPAS1 NPB NPBWR1 NPEPL1 NPRL2 NPTN NPVF NR2C1 NR3C1 NRBP2 NREP NRM NRN1 NSD2 NSUN6 NT5C2 NTNG1 NTPCR NTS NUDT1 NUDT16L1 NUGGC NUP35 NXF2 NXNL1 NXPE2 NXPE3 NXPE4 NXPH1 NXPH2 NYX OAS2 OAT OCLN ODAD2 OLAH OLFML3 OLIG1 OMP ONECUT2 OPALIN OR10A6 OR10K1 OR10P1 OR11G2 OR1L3 OR1N1 OR2A25 OR2L2 OR2M3 OR2S2 OR2T34 OR4D1 OR4D11 OR4K1 OR4K17 OR4P4 OR51E2 OR52I2 OR52L1 OR6C75 OR6K6 OR7G2 OR8B4 OR8B8 OR8J1 OR9K2 OR9Q2 ORC6 OTOA OTUD5 OTX1 OXCT1 OXER1 P2RY6 P4HA2 PABPC1L2A PACRG PAFAH2 PAIP1 PAK2 PALLD PALM PANK3 PAPOLA PARP8 PAX9 PBX2 PCDH8 PCDHA2 PCDHGB4 PCDHGB5 PCDHGB7 PCGF3 PCK1 PCK2 PCP2 PCSK5 PCYT1B PDCL PDE11A PDE4D PDE4DIP PDE5A PDGFD PDIA6 PDIK1L PDSS1 PDZRN4 PEBP4 PELI1 PEX5 PFDN4 PFDN6 PGAP2 PGBD4 PGLYRP4 PHACTR3 PHC1 PHC3 PHETA2 PHKA2 PHLPP1 PHTF1 PHYHD1 PIEZO1 PIGR PIK3R2 PIK3R5 PIP5K1B PIP5K1C PKNOX1 PLA2G4D PLAGL1 PLAU PLCB3 PLCD1 PLCD3 PLCH2 PLD1 PLD2 PLEKHA7 PLEKHB2 PLEKHF2 PLEKHG1 PLEKHG7 PLET1 PLGLB1 PLN PLP1 PLRG1 PLSCR1 PLXDC2 PM20D2 PMP22 PNLIPRP2 PNLIPRP3 PNMA6A PNOC POF1B POFUT2 POGZ POLE POLI POLR1B POLR1H POLR2B POLR3H POLR3K POLRMT POMC POMGNT1 PON2 POT1 POTEF POU4F3 PPDPF PPDPFL PPIAL4D PPID PPME1 PPP1R12B PPP1R27 PPP1R3D PPP1R7 PPP2R2B PPP2R5C PPP4C PPP4R3A PRDM15 PRDM4 PREPL PRKAA1 PRKAR1A PRKAR1B PRKAR2B PRKCD PRKCSH PRKCZ PRKD3 PRKG1 PRKG2 PRLR PROM1 PROM2 PRORP PROS1 PRPS1 PRPSAP1 PRPSAP2 PRR12 PRR20D PRR23A PRRT1 PRSS16 PSG9 PSMA1 PSMA5 PSMA6 PSMA8 PSMC3 PSMD5 PSMG3 PTCD1 PTCRA PTGER1 PTGIS PTK2B PTP4A2 PTPA PTPN18 PTPN20 PTPN22 PTPN3 PTPN5 PTPRA PTPRJ PTPRZ1 PUM1 PURG PUS1 PUS7L PVRIG PYGL QDPR QPRT R3HDM4 RAB14 RAB1A RAB1B RAB25 RAB27B RAB2B RAB30 RAB34 RAB36 RAB37 RAB3IP RAB9B RABGAP1L RAD17 RAET1E RAI14 RAP1GAP2 RAPH1 RARS1 RASA1 RASA4B RASGRP4 RB1CC1 RBFA RBFOX1 RBM10 RBM23 RBM34 RBM4B RCHY1 RDH13 RDM1 REC8 RELN REPS1 RFT1 RGL2 RGMB RGPD3 RGPD5 RGS12 RGS5 RIGI RIMS2 RMI1 RNASE1 RNASE2 RND3 RNF128 RNF135 RNF139 RNF182 RNF187 RNF26 RNF41 RNPS1 ROBO1 ROBO3 ROBO4 ROR1 RORA RPAIN RPAP1 RPL15 RPL17 RPL18A RPL28 RPL36 RPRD1A RPRML RPS13 RPS2 RPS6KA2 RPS6KA3 RPS6KA6 RPUSD2 RRAGA RRAS2 RREB1 RRM2 RRP15 RSPH3 RSPO1 RSPO2 RTL3 RTN2 RTRAF RUNDC1 RUNX1T1 RXYLT1 RYK S100A13 S100A4 S1PR1 S1PR3 SALL2 SAMD4A SBF2 SCARB1 SCD5 SCFD1 SCFD2 SCGN SCIN SCML2 SCN9A SCO2 SDC1 SDC4 SDF4 SDK2 SEC16B SECISBP2 SECTM1 SELENOK SELENON SELP SEMA6B SENP1 SEPTIN10 SEPTIN6 SEPTIN9 SERINC2 SERPINE2 SERPINF2 SERPING1 SERPINH1 SERTM1 SESN1 SET SF3B1 SFT2D2 SGCD SGCG SGO1 SGSH SH2D3A SH2D4A SH2D7 SH3BP5 SH3GL1 SH3KBP1 SHBG SHC3 SHISA5 SHISA7 SHMT1 SHMT2 SHOC1 SHOX SHROOM1 SIAH1 SIRPA SKAP1 SKP2 SLA SLC10A7 SLC12A4 SLC12A6 SLC13A1 SLC15A2 SLC1A5 SLC1A6 SLC22A12 SLC22A15 SLC22A7 SLC23A1 SLC24A4 SLC25A11 SLC25A24 SLC25A25 SLC25A4 SLC25A42 SLC25A5 SLC25A53 SLC25A6 SLC26A1 SLC26A4 SLC27A6 SLC2A3 SLC30A8 SLC32A1 SLC35A3 SLC35B1 SLC35E1 SLC36A3 SLC38A3 SLC38A7 SLC39A3 SLC41A3 SLC43A3 SLC50A1 SLC6A5 SLC7A7 SLC7A8 SLC8A1 SLC9C2 SLC9D1 SLCO2B1 SLITRK5 SMAD1 SMARCA5 SMC1B SMC2 SMC3 SMIM10 SMIM22 SMIM8 SMTNL1 SMYD3 SNAI3 SNAP23 SNCA SNRNP35 SNRPE SNUPN SNURF SNX1 SNX14 SNX29 SNX33 SOCS2 SORBS2 SORD SOSTDC1 SOX5 SP100 SP140 SPACA5B SPAM1 SPANXD SPANXN3 SPATA13 SPATA17 SPATA2 SPATA31D1 SPATA31E1 SPATA31F1 SPATA31G1 SPECC1L SPHK2 SPINT3 SPMAP1 SPMIP2 SPNS1 SPON1 SPOPL SPRY1 SPTLC3 SRD5A2 SRF SRGAP1 SRRM5 SRSF11 SSH1 SSH2 SSX7 ST3GAL4 ST6GALNAC6 ST8SIA2 STAM2 STAMBP STAMBPL1 STARD3NL STAT5A STEAP2 STEEP1 STIM1 STK24 STK25 STK3 STMN1 STPG1 STRA6 STX18 STXBP1 SULF1 SULT1A2 SUMO2 SUPT16H SURF4 SUSD6 SUV39H1 SVIL SYAP1 SYBU SYCP3 SYDE1 SYNC SYNCRIP SYNPO2 SYNPR SYPL1 SYPL2 SYT11 SYT12 SYTL2 TAF12 TAF1C TAFA1 TAFA3 TAGAP TAMALIN TAMM41 TANC1 TANGO2 TAP2 TARBP2 TAS2R20 TAS2R39 TAS2R4 TAS2R40 TBC1D1 TBC1D14 TBCK TBK1 TBX21 TBX22 TCEAL6 TCEAL7 TCERG1 TCF12 TCF25 TCF4 TCIM TCIRG1 TCOF1 TCTN1 TDRD1 TDRD10 TDRD5 TEAD2 TEC TECTB TEDC1 TELO2 TET1 TEX261 TFAP2A TFAP2B TFDP2 TFEC TGFB1I1 TGIF1 TGM4 THAP12 THAP9 THBD THG1L THOC5 THOP1 THPO THRA THUMPD3 TIAL1 TIFA TIGD4 TIGD5 TIGIT TIMMDC1 TIMP2 TIPE1 TJAP1 TJP2 TLCD4 TLE2 TLE3 TLN1 TLR10 TLX2 TM2D1 TMBIM6 TMEM106C TMEM120B TMEM121 TMEM139 TMEM143 TMEM145 TMEM14A TMEM150C TMEM156 TMEM161A TMEM169 TMEM178A TMEM184A TMEM184B TMEM200A TMEM217 TMEM236 TMEM245 TMEM248 TMEM258 TMEM41B TMEM51 TMEM63B TMEM68 TMOD1 TMOD4 TMSB15A TMUB1 TMUB2 TNF TNFRSF10A TNFRSF19 TNIP1 TNMD TNNI2 TNRC6A TNS2 TOMM22 TOMM40 TOP3B TOPAZ1 TOX2 TP53 TP53I3 TP53INP1 TPD52 TPD52L2 TPH2 TPM2 TPM4 TPRN TRAF1 TRAF5 TRAK1 TRAP1 TRAPPC13 TREML1 TRIAP1 TRIM10 TRIM2 TRIM24 TRIM25 TRIM29 TRIM3 TRIM34 TRIM7 TRIP12 TRMT10A TRMT1L TRMT2B TRMT44 TRPM1 TRPV1 TRPV4 TSGA13 TSLIG3B TSPAN14 TSPAN5 TSPAN6 TTC39C TTC7A TTLL7 TUBA3E TUBB2A TULP2 TUT4 TXNRD3 TYMP TYW3 UBAP2L UBASH3B UBE2B UBE2D3 UBE2G1 UBE2I UBE2V1 UBE3C UBE3D UBTF UBXN2B UCP1 UGT1A1 UGT1A8 ULK1 UNC119 UNC5D UPK1B UPK3A UPP2 UQCRHL UQCRQ USB1 USF2 USF3 USH1C USH1G USP17L2 USP17L25 USP25 USP28 USP32 USP42 USP49 USP5 UTY VAMP3 VAMP5 VCX3B VEGFD VN1R2 VN1R5 VPS28 VPS29 VPS4B VPS72 VPS9D1 VWA3A WBP1 WDR35 WDR55 WDR73 WEE1 WFDC2 WNK1 WNT7A WRN WTAP WWC3 WWTR1 XIRP2 XRN2 YAF2 YBX2 YIPF2 YIPF6 YME1L1 YPEL1 YTHDF3 YY1AP1 ZBTB14 ZBTB33 ZBTB7C ZC2HC1A ZC3H10 ZC3H14 ZDHHC12 ZDHHC24 ZFHX3 ZFP14 ZFP82 ZFX ZFYVE28 ZIC4 ZKSCAN4 ZMYND11 ZNF211 ZNF213 ZNF219 ZNF254 ZNF264 ZNF281 ZNF30 ZNF319 ZNF343 ZNF366 ZNF385A ZNF385C ZNF408 ZNF423 ZNF428 ZNF441 ZNF451 ZNF454 ZNF460 ZNF480 ZNF497 ZNF513 ZNF517 ZNF518A ZNF519 ZNF552 ZNF558 ZNF564 ZNF585A ZNF587B ZNF607 ZNF622 ZNF623 ZNF646 ZNF649 ZNF662 ZNF730 ZNF776 ZNF792 ZNF850 ZNF852 ZNF880 ZNF92 ZNFX1 ZNRD2 ZSCAN2 ZSCAN30 ZSWIM2 ZSWIM9 ZWINT ZXDC
Column: jci-135-191040-s033.xlsx-s4-Gene_Name

Genes (1657): A4GNT AADAT AAK1 ABAT ABHD17B ABL2 ABTB1 ACADL ACCS ACE2 ACKR1 ACOT2 ACOT7 ACP5 ACSM4 ACTL8 ACTR10 ACVRL1 ADA2 ADAD2 ADAM19 ADAMTS13 ADCY5 ADGRF3 ADO ADORA2A ADPRS ADRA1D AFF1 AFG3L2 AGFG2 AGT AHCY AICDA AIMP1 AK2 AK3 AK8 AKAP1 AKAP12 AKAP8 AKAP8L AKIP1 AKT1 ALDH1A1 AMFR AMPD3 ANAPC15 ANK3 ANKDD1A ANKFN1 ANKMY2 ANKRD13C ANKRD23 ANKRD30B ANKRD42 ANKRD6 ANXA11 ANXA4 ANXA8 AP1M2 AP2A2 AP4B1 APBB1 APLF APOBEC3D APOL3 APOL4 APOLD1 AREG ARF3 ARFIP2 ARHGAP17 ARHGAP19 ARHGAP36 ARHGAP6 ARHGDIG ARHGEF19 ARHGEF33 ARL14EPL ARMC9 ARMCX5-GPRASP2 ARPC4 ARSD ART5 ARV1 AS3MT ASB10 ASMT ASMTL ASPA ASPH ASPRV1 ATF7IP2 ATL2 ATN1 ATOX1 ATP2C2 ATP4A ATP5MK ATP6AP1 ATP6V0E1 ATXN7L1 AXIN1 B3GALNT1 B3GLCT B4GALT7 BAG2 BAMBI BANP BBIP1 BBS1 BBS7 BCAP31 BCAR1 BCAR3 BCDIN3D BCL2 BCL2L14 BECN1 BEND4 BET1 BFSP1 BHMT2 BID BIN1 BIRC6 BMF BMS1 BNIP3 BORCS7 BRCA1 BRD2 BRD7 BRD9 BRF1 BRSK2 BSG BSPH1 BTBD9 BTG3 BTG4 C10orf95 C11orf52 C12orf75 C18orf54 C19orf67 C1QTNF1 C1orf141 C21orf58 C2CD2 C2CD4D C3 C4BPB C4orf33 C6 C7orf33 C9orf153 C9orf43 CA13 CACNA1B CACNB3 CADM3 CALCRL CALD1 CALHM1 CALHM5 CALML6 CAMK1 CAMKK1 CAMP CAMTA1 CAPN3 CARMIL2 CAST CATSPER2 CATSPERQ CAV1 CAV3 CAVIN4 CBLL2 CBR1 CBX1 CBX5 CCDC137 CCDC141 CCDC180 CCDC191 CCDC24 CCDC27 CCDC38 CCDC40 CCDC61 CCDC68 CCDC77 CCDC89 CCND3 CCNG2 CCNJ CCNP CCNQ CCNY CCT3 CCT7 CCT8 CCT8L2 CD177 CD200 CD274 CD28 CD2AP CD37 CD5 CD59 CD63 CDC25C CDC42BPB CDC42EP2 CDC45 CDH26 CDK14 CDK5RAP2 CDK8 CDKL1 CDKL5 CDKN1A CDKN3 CDY1 CEBPG CELA3A CELF4 CELSR3 CEMP1 CENPL CENPO CEP19 CEP63 CEP68 CEP72 CEP97 CERCAM CERS5 CETN2 CETP CFAP144 CFAP221 CFAP65 CFAP91 CFLAR CGB8 CHADL CHAT CHKA CHMP2B CHODL CHRNA7 CHST13 CIB3 CIBAR2 CIMIP4 CIP2A CLCF1 CLDN14 CLEC4C CLIC1 CLIC5 CLK3 CLK4 CLN3 CLRN2 CLTRN CMTM1 CNEP1R1 CNIH1 CNPPD1 CNTNAP2 CNTROB COL11A1 COL26A1 COL4A3 COLEC11 COPS3 COQ8B CORIN CORO1B COX5A CPA6 CPEB1 CPNE3 CPS1 CPT1A CPT1B CPVL CPZ CRABP2 CRB2 CREB3 CREB3L2 CRISPLD1 CRLS1 CRNKL1 CRY1 CRYGA CSDC2 CSF1R CSMD2 CSNK1G1 CSNK1G3 CSPG5 CST6 CST7 CST9L CSTL1 CT47A1 CT55 CTCFL CTH CTLA4 CTNNA2 CUL2 CUL4A CUL7 CUL9 CUX1 CUZD1 CWC27 CXCL1 CXCR4 CXCR5 CXXC5 CYB5R3 CYB5R5 CYP1A2 CYP27A1 CYP2B6 CYP2C19 CYP4F2 CYS1 DAPK1 DAPK2 DBNDD1 DBNDD2 DCAF16 DCAF5 DCAF8L2 DCLK3 DCTN4 DCUN1D2 DDR1 DEPDC1B DFFB DGKH DGLUCY DHRS1 DHX57 DIS3L2 DISP2 DIXDC1 DKKL1 DLD DLG1 DLGAP4 DLK1 DMD DMRTC2 DNAJA4 DNAJB14 DNAJC19 DNASE2B DPAGT1 DPEP3 DPPA2 DRAM2 DRC2 DRC7 DRD4 DSCC1 DUOX2 DUOXA1 DUSP23 DUSP3 DYNLL2 E4F1 EAF1 EARS2 ECE2 EDA2R EDARADD EEIG1 EFCAB11 EFNB1 EGLN2 EIF2S3 EIF4A1 EIF4E1B EIF4ENIF1 EIF4G1 EIF4G2 ELANE ELMO1 ELOVL6 ELP2 EMC2 EMC9 ENAH ENO3 ENTPD1 ENTPD8 ENY2 EPB41 EPCAM EPHA10 EPHA6 EPHA7 EPHX2 EPOR ERBIN ERCC1 ERMN ERMP1 ESM1 ESR2 ETFB ETV7 EXOC3L1 EXOC6 EXOSC7 EXOSC9 EXTL1 EYA1 F2R F8A1 FAAH2 FAAP20 FADS2 FAIM FAM107A FAM107B FAM110A FAM114A1 FAM162B FAM193B FAM219A FAM229A FAT2 FBLN5 FBN2 FBN3 FBXL13 FBXO30 FBXO45 FBXO9 FBXW12 FBXW4 FBXW8 FCER2 FCSK FDPS FER1L5 FES FEZF2 FGD3 FGD4 FGF11 FGF7 FGF8 FGFR2 FHL2 FHOD3 FIMP1 FKBP11 FLT3LG FMN1 FMOD FNDC3A FOLH1 FOLR3 FOXA2 FOXD4L1 FOXD4L3 FOXJ3 FOXO4 FRG2C FRMD5 FRMD7 FRMPD1 FRMPD2 FSD2 FST FUNDC1 FUT2 FUT7 FXYD2 FXYD7 FYN GABBR2 GABPB2 GABRA4 GABRB3 GABRD GABRQ GADD45G GADD45GIP1 GAGE1 GAGE2A GALK2 GALP GANC GAR1 GARIN1A GASK1B GATA2 GATA4 GATB GBA1 GC GCG GCN1 GCNT7 GDA GDAP1 GDF15 GEN1 GGA3 GGACT GGT1 GGTLC2 GHR GHRHR GID4 GLIPR2 GLT1D1 GLYAT GLYATL1 GM2A GMCL1 GMPPB GNG5 GOLGA3 GOLGA8B GOLPH3 GPATCH2L GPM6A GPN3 GPR153 GPR161 GPR32 GPR62 GPR78 GRB2 GRID2 GRM5 GRN GRWD1 GSTP1 GSTT2B GTF2A1 GTF2H4 GUCD1 GUCY1A1 GUK1 GYPA GYPE H1-10 H3C10 H3C6 H4C6 HACD1 HACL2 HAND2 HASPIN HAUS1 HBA1 HCK HCRT HDAC1 HDAC4 HDAC5 HDGFL2 HEATR3 HEMGN HEMK2 HEXA HEYL HHEX HID1 HIF1A HIPK3 HLA-DOA HMCES HMGA1 HMGN1 HMGN2 HOGA1 HOMER3 HOMEZ HP1BP3 HPSE HRAS HRC HS1BP3 HSD11B1L HSPA4L HSPD1 HSPE1 HTATSF1 HTR1F HYOU1 ICE2 ICOSLG IFI16 IFI44L IFITM1 IFT172 IFT74 IGF1 IGF2BP2 IGFBP3 IGFBPL1 IGSF11 IKZF1 IL1RAPL2 IL24 IL2RA IL32 IL38 IMPACT IMPDH1 INHBE INMT INPP5K INTS6 IPO4 IQCJ-SCHIP1 IREB2 IRF8 IRX4 ISM2 ISYNA1 ITGAL ITIH2 ITPRID2 ITPRIPL1 JADE3 JARID2 JCAD JDP2 KANK1 KAT2A KBTBD4 KCNA5 KCNB1 KCNC2 KCNIP2 KCNJ11 KCNJ14 KCNK7 KCNN2 KCNT1 KCNT2 KCTD14 KHNYN KIAA0040 KIF18B KIF5B KIFC3 KIR2DS4 KLC2 KLC4 KLHL10 KLHL2 KLHL5 KLHL6 KLK11 KLK13 KLK3 KLKB1 KLRC3 KLRF1 KMT2D KNL1 KNTC1 KRT75 KRTAP10-11 KRTAP19-1 KRTAP21-3 KRTAP24-1 KRTAP3-1 KRTAP4-12 KRTAP5-11 KYAT3 L1CAM L3HYPDH LAMC3 LAMTOR1 LAMTOR5 LANCL1 LAS1L LAT LATS1 LATS2 LCE1C LCE2C LCE3C LCOR LDB1 LDB3 LDOC1 LENG1 LGALS16 LGALS9 LIMA1 LIN54 LIN7A LIN9 LINGO3 LMNA LMO2 LNP1 LNX2 LOXHD1 LOXL3 LPO LRATD1 LRCH2 LRCOL1 LRIG2 LRRC23 LRRC36 LRRC56 LRRC66 LRRD1 LRRN1 LRRN4CL LSM11 LSM14B LSMEM2 LSP1 LTA LTA4H LTBP2 LTBR LUC7L2 LURAP1 LY6E LY96 LYPD1 LYPD6 LYRM1 LYSMD3 LYST LYZ LZTS1 MAD2L2 MADD MAGEB10 MAGEB4 MAGEB6 MAK MAMLD1 MANEAL MAOA MAP1B MAP3K9 MAPK8 MAPK9 MAPKAPK3 MAPRE2 MARVELD3 MAT1A MATK MBIP MBNL1 MCCC1 MCTS1 MDFIC MDH2 MDK MEAK7 MECOM MEDAG MEST METAP1 METTL1 METTL2A MFAP1 MFAP5 MGAT3 MGAT5 MGAT5B MGST3 MIA2 MICAL3 MIF4GD MLF2 MMD2 MMP13 MMP26 MNS1 MPLKIP MPP2 MPZL1 MRAS MRGBP MRM1 MRM3 MRPL17 MRPL41 MRPL9 MRPS2 MRRF MRS2 MS4A13 MS4A6A MSC MT1B MT1E MTA1 MTCH2 MTCL2 MTERF2 MTHFD2 MTMR6 MTOR MUC5B MUCL1 MX1 MXD1 MXRA5 MYADM MYBL2 MYCL MYH10 MYH2 MYL12B MYL5 MYL6 MYL9 MYLK NAA10 NAAA NADK NANOG NANOS1 NANS NBPF6 NCAPD2 NCF2 NCKAP1L NCLN NCOA1 NCOA7 NCOR2 NCR2 NDC1 NDRG2 NDRG4 NDST1 NDUFA1 NDUFA13 NDUFB11 NDUFB2 NDUFS2 NEBL NECAP2 NEFH NEU2 NEU4 NFATC4 NFE2 NFE2L2 NFIA NFKB2 NFKBIE NHLH2 NICOL1 NIN NIPA1 NKAIN2 NKAP NKAPD1 NKAPL NLGN4X NLRC4 NLRP11 NLRP14 NME9 NMRK1 NMT1 NMU NNT NOC3L NOD1 NOL3 NOL7 NOP9 NOS1 NOX5 NPAS1 NPB NPBWR1 NPEPL1 NPRL2 NPTN NPVF NR2C1 NR3C1 NRBP2 NREP NRM NRN1 NSD2 NSUN6 NTNG1 NTPCR NTS NUDT1 NUDT16L1 NUGGC NUP35 NXF2 NXNL1 NXPE2 NXPE3 NXPE4 NXPH1 NXPH2 NYX OAS2 OAT OCLN ODAD2 OLAH OLFML3 OLIG1 OMP ONECUT2 OPALIN OR10A6 OR10K1 OR10P1 OR11G2 OR1L3 OR2A25 OR2M3 OR2S2 OR2T34 OR4D1 OR4D11 OR4K17 OR4P4 OR51E2 OR52I2 OR52L1 OR6C75 OR6K6 OR7G2 OR8B4 OR8B8 OR8J1 OR9Q2 ORC6 OTUB1 OTUD5 OTX1 OXER1 P2RY6 P4HA2 PACRG PAIP1 PALLD PALM PAPOLA PARP8 PAX9 PBX2 PCDH8 PCDHA2 PCDHGB4 PCDHGB5 PCDHGB7 PCGF3 PCK1 PCK2 PCP2 PCSK5 PCYT1B PDCL PDE11A PDE4D PDE4DIP PDE5A PDGFA PDGFD PDIA6 PDIK1L PDP1 PDSS1 PDZRN4 PEBP4 PELI1 PEX5 PFDN6 PGAP2 PGBD4 PGLYRP4 PHACTR3 PHC1 PHC3 PHETA2 PHKA2 PHLPP1 PHTF1 PHYHD1 PIEZO1 PIK3R5 PIP5K1B PIP5K1C PITPNM3 PKNOX1 PLAGL1 PLAU PLCB3 PLCD3 PLD1 PLD2 PLEKHB2 PLEKHF2 PLEKHG1 PLEKHG7 PLET1 PLGLB1 PLN PLP1 PLRG1 PLSCR1 PLXDC2 PM20D2 PMP22 PNLIPRP3 PNMA6A PNOC POF1B POFUT2 POGZ POLE POLI POLR1H POLR2B POLR3H POLRMT POMC POMGNT1 PON2 POU4F3 PPDPF PPDPFL PPIAL4D PPID PPME1 PPP1CB PPP1R12B PPP1R27 PPP1R3D PPP1R7 PPP2R2B PPP2R5C PPP4C PPP4R3A PRDM15 PRDM4 PREPL PRKAA1 PRKAB1 PRKAR1A PRKAR1B PRKAR2B PRKCD PRKCSH PRKCZ PRKD3 PRKG1 PRKG2 PRLR PROK2 PROM1 PROM2 PRORP PRPSAP1 PRPSAP2 PRR12 PRR20D PRR23A PRRT1 PRSS16 PSG9 PSMA5 PSMA6 PSMA8 PSMD5 PSMG3 PTCRA PTGER1 PTGIS PTK2B PTP4A2 PTPA PTPN18 PTPN20 PTPN22 PTPN5 PTPRJ PUM1 PURG PUS1 PUS7L PVRIG PYGL QDPR QPRT RAB14 RAB1A RAB1B RAB25 RAB27B RAB2B RAB30 RAB34 RAB36 RAB3IP RAB9B RABGAP1L RAD17 RAET1E RAI14 RALYL RAP1GAP2 RAPGEF5 RARS1 RASA1 RASA4B RBFA RBM10 RBM23 RBM34 RBM4B RDH13 RDM1 REC8 RELN REPS1 RFT1 RGL2 RGMB RGPD3 RGPD5 RGS5 RIGI RIMS2 RNASE1 RNASE2 RND3 RNF128 RNF135 RNF139 RNF182 RNF187 RNF208 RNF26 RNF41 RNPS1 ROBO1 ROBO4 RORA RP1 RPAIN RPAP1 RPL15 RPL17 RPL18A RPL28 RPL36 RPRML RPS13 RPS2 RPS6KA6 RPUSD2 RRAGA RRAS2 RREB1 RRM2 RRP15 RSPH3 RSPO2 RTL3 RTN2 RTRAF RUNDC1 RUNX1T1 RXYLT1 RYK S100A13 S100A4 S1PR1 S1PR3 SALL2 SAMD4A SCARB1 SCD5 SCFD1 SCFD2 SCGN SCIN SCML2 SCN9A SCO2 SDC1 SDC4 SDF4 SDK2 SEC14L1 SEC16B SECISBP2 SECTM1 SELENBP1 SELENOK SELENON SELP SEMA6B SENP1 SEPTIN10 SEPTIN6 SERINC2 SERPINE2 SERPINF2 SERPING1 SERTM1 SESN1 SET SF3B1 SFT2D2 SGCD SGCG SGO1 SGSH SH2B1 SH2D3A SH2D4A SH2D7 SH3BP5 SH3GL1 SH3KBP1 SHBG SHC3 SHISA5 SHISA7 SHMT1 SHMT2 SHOC1 SHOX SHROOM1 SIAH1 SIRPA SKAP1 SKP2 SLA SLC12A4 SLC13A1 SLC15A2 SLC1A5 SLC1A6 SLC22A12 SLC22A15 SLC22A7 SLC23A1 SLC24A4 SLC25A11 SLC25A24 SLC25A25 SLC25A42 SLC25A5 SLC25A53 SLC26A1 SLC26A4 SLC27A6 SLC2A13 SLC2A3 SLC2A9 SLC32A1 SLC35A3 SLC35B1 SLC35E1 SLC36A3 SLC38A3 SLC38A7 SLC39A3 SLC41A3 SLC43A3 SLC50A1 SLC6A5 SLC7A7 SLC7A8 SLC8A1 SLC9C2 SLC9D1 SLCO2B1 SLITRK5 SMARCA5 SMC1B SMC2 SMC3 SMIM22 SMIM8 SMTNL1 SMYD3 SNAI3 SNAP23 SNRNP35 SNRPE SNUPN SNURF SNX1 SNX14 SNX33 SOCS2 SOD2 SORBS2 SORD SOSTDC1 SOX5 SP100 SP140 SPACA5B SPAM1 SPANXD SPANXN3 SPATA13 SPATA17 SPATA2 SPATA22 SPATA31D1 SPATA31E1 SPATA31G1 SPECC1L SPHK2 SPINT3 SPMIP2 SPNS1 SPON1 SPOPL SPRY1 SRD5A2 SRF SRGAP1 SRRM5 SSH1 SSH2 ST3GAL4 ST6GALNAC6 STAM2 STAMBPL1 STARD3NL STAT5A STEAP2 STEEP1 STIM1 STK24 STK25 STK3 STMN1 STPG1 STRA6 STX18 SULF1 SUMO2 SUPT16H SURF4 SUV39H1 SVIL SYBU SYDE1 SYNC SYNCRIP SYNPR SYPL1 SYT11 SYT12 SYTL2 TAF12 TAF1C TAFA1 TAFA3 TAGAP TAMALIN TAMM41 TANGO2 TARBP2 TAS2R20 TAS2R39 TAS2R4 TAS2R40 TBC1D1 TBC1D14 TBCK TBK1 TBX21 TBX22 TCEAL6 TCEAL7 TCERG1 TCF12 TCF25 TCF4 TCIM TCTN1 TDRD1 TDRD10 TDRD5 TDRP TEAD2 TECTB TEDC1 TELO2 TET1 TEX261 TFAP2A TFAP2B TFDP2 TGFB1I1 TGIF1 TGM4 THAP12 THBD THG1L THOC5 THOP1 THPO THRA THUMPD3 TIAL1 TIFA TIGD4 TIGIT TIMM17B TIMMDC1 TIPE1 TJAP1 TJP2 TKTL1 TLE2 TLE3 TLN1 TLR10 TLX2 TM2D1 TMBIM6 TMEM106C TMEM120B TMEM121 TMEM139 TMEM143 TMEM145 TMEM14A TMEM150C TMEM156 TMEM161A TMEM169 TMEM178A TMEM184B TMEM217 TMEM219 TMEM236 TMEM245 TMEM248 TMEM258 TMEM41B TMEM51 TMEM63B TMEM68 TMOD1 TMOD4 TMSB15A TMUB1 TMUB2 TNF TNFRSF10A TNFRSF19 TNIP1 TNMD TNNI2 TNS2 TOP3B TOPAZ1 TOX2 TP53 TP53I3 TP53INP1 TPD52 TPD52L2 TPH2 TPM2 TPRN TRAF1 TRAF3IP2 TRAF5 TRAK1 TRAPPC13 TREML1 TRIAP1 TRIM10 TRIM2 TRIM24 TRIM25 TRIM29 TRIM34 TRIM52 TRIM7 TRIP12 TRMT10A TRMT2B TRMT44 TRPV1 TRPV4 TSGA13 TSLIG3B TSPAN14 TSPAN5 TSPAN6 TTC39C TTLL7 TUBA3E TUT4 TXNRD3 TYMP TYW3 UBASH3B UBE2B UBE2D3 UBE2G1 UBE2V1 UBE3C UBE3D UBXN2B UCP1 UGT1A8 ULK1 UNC119 UNC5D UPK1B UPK3A UPP2 UQCRHL UQCRQ USB1 USH1C USH1G USP17L2 USP17L25 USP25 USP32 USP42 USP5 UTY VAMP3 VCAN VCX3B VEGFD VN1R2 VN1R5 VPS28 VPS29 VPS4B VPS72 VPS9D1 VRK2 VWA3A WBP1 WDR35 WDR55 WDR73 WEE1 WFDC2 WNT7A WRN WWC3 WWTR1 XIRP2 YAF2 YBX2 YIPF2 YIPF6 YME1L1 YPEL1 YTHDF3 YY1AP1 ZAP70 ZBTB33 ZBTB7C ZC3H10 ZC3H14 ZDHHC12 ZDHHC24 ZFHX3 ZFP14 ZFP82 ZFX ZFYVE28 ZIC4 ZKSCAN4 ZNF211 ZNF213 ZNF219 ZNF254 ZNF264 ZNF281 ZNF30 ZNF319 ZNF343 ZNF366 ZNF385A ZNF385C ZNF408 ZNF423 ZNF428 ZNF454 ZNF460 ZNF480 ZNF497 ZNF513 ZNF517 ZNF518A ZNF519 ZNF552 ZNF558 ZNF564 ZNF585A ZNF607 ZNF622 ZNF623 ZNF646 ZNF649 ZNF662 ZNF688 ZNF747 ZNF776 ZNF792 ZNF850 ZNF852 ZNF880 ZNFX1 ZNRD2 ZSCAN2 ZSCAN30 ZSWIM2 ZSWIM9 ZWINT ZXDC
Column: jci-135-191040-s033.xlsx-s5-Gene_Name

Paper: PMC12520695 (part 2 of 3)
